Paper: PMC9295471
Gene lists read by software from the paper's tables and supplementary files (Rummagene). Names were converted to human gene symbols, whatever the organism studied; row order is not kept.

Column: AJA-24-359.nxml--Target
Caption: **Supplementary Table 1**  The information of antibodies used for Western blotFLAGHAGAPDHACTINDYNLT1SPACA1RSPH1RSPH4ATOM20EFHC1MNS1SPAG6IFT20SPEF2
Genes (11): MNS1, SPEF2, EFHC1, DYNLT1, SPAG6, TOMM20, SPACA1, RSPH4A, IFT20, GAPDH, RSPH1
